Paper: PMC12367050
Gene lists read by software from the paper's tables and supplementary files (Rummagene). Names were converted to human gene symbols, whatever the organism studied; row order is not kept.

Column: medi-104-e42290-s001.xlsx-Supplementary_Table_S1-exposure
Genes (63): ACP2, ADGRE2, ALDH2, ANP32A, APOA2, B3GNT2, BAG3, CANT1, CD14, CD58, CDCP1, CELA3B, CHST3, CRP, CTSG, DEFB106A, DEFB128, DEFB135, DIXDC1, DOCK9, DPP4, DUSP4, EPB41L1, F5, FCGR2B, FCGR3A, GCNT4, GFRA3, GOLM1, GSTM1, HEPHL1, HIBCH, HS3ST5, HS6ST2, IDUA, IL18R1, ITM2C, KCNMB3, LECT2, LEFTY2, MANSC1, MBD1, MMP10, NPTXR, PCBD1, PIAS4, PRPF6, PSMB5, RAMP3, RASA1, RRAS, S100A6, SERPINB4, SIGLEC12, SMOC1, SORT1, SYTL1, TLR1, TMEM132A, TREML2, TXNDC15, VIT, VWA1
